Paper: PMC11239521
Gene lists read by software from the paper's tables and supplementary files (Rummagene). Names were converted to human gene symbols, whatever the organism studied; row order is not kept.

Column: Table1.xlsx-Supplementary_Table_1-Supplementary_Table_1_Primers_Sequence
Genes (13): ADA, ADORA1, ABCA1, CYP27A1, NT5E, ADORA3, RPL13, ENTPD1, CD36, HMGCR, ADORA2B, PLIN3, ADORA2A
